Paper: PMC10287724 (part 4 of 4)
Gene lists read by software from the paper's tables and supplementary files (Rummagene). Names were converted to human gene symbols, whatever the organism studied; row order is not kept.

Column: 41467_2023_39439_MOESM4_ESM.xlsx-Group_S1-VS-S5_DE_significant-GeneSymbol
Caption: To identify Wnt target genes regulated by LDB**1**  Supplementary Data 1
Genes (2432): SPEG, ID1, ADAMTS7, FREM2, DEAF1, NALCN, SPINT1, NRCAM, RAPGEF3, PDGFD, CA8, LOC400499, TMEM108, ROCK2, PIK3IP1, SECTM1, SULT2A1, ZNF331, LRRC20, FAM186B, CNST, ESYT3, IGSF9, FLT3, RAB11FIP1, CNOT4, KLHDC9, SHISA3, MYH3, PPP1R14A, C8orf34, SV2A, NRXN1, PTGIS, ATP11A, DNAJB4, INAVA, VOPP1, VRK2, AAK1, GPR75, UGT3A1, CYP26A1, SOX5, ZSWIM5, PRKACB, TCIM, PLXNA3, DIS3, MPZL2, NR0B1, MMP16, DNM3, FMO5, PPFIA4, PCDH19, PDE3A, GMPR, TCEAL9, IFT56, PRADC1, TMEFF2, TMPPE, KLF10, NOTCH2, PALM, LRRC58, AMPD1, HLA-DRB1, GAL, MET, FCHSD1, GHDC, RIPK1, SFRP1, CYP20A1, GLTP, CELSR3, ZNF711, PHACTR1, PHF6, ZNF599, ATP6V0E2, RNF182, SCO2, KPNA4, CLDN15, CFHR3, LRRC39, FOXP2, STMP1, DIAPH2, EYA1, RAB30, TMEM151A, TRPM6, PKMYT1, DAB1, FER, DUSP4, CD68, NEURL1B, PXYLP1, IL12A, LRWD1, FEZ2, RBMXL1, C2orf72, GNG13, CEBPD, MYD88, PRKAA2, ARMC10, RIBC2, TMUB1, MAP7D3, CHMP4C, SERP1, NDUFB2, VAX2, KANSL1L, CHST12, ACTN4, QPCTL, CXCL16, DUSP5, PSTPIP2, CMTM1, SLCO1A2, TSHZ2, MRO, KIAA1549, TNFRSF13C, NPC1, TRAPPC12, C1orf167, GREB1L, RBM26, ADAMTS1, AVL9, SNUPN, ZAP70, IFITM1, IKZF2, INO80C, U2AF1L4, CHP2, BCL11B, ZNF808, BAIAP2L2, HTR6, ECEL1, TFDP2, PEX39, CYCS, IQCK, LUZP2, NR4A3, GPAT3, ZIK1, H3C6, RGPD2, GTF2IRD2B, NPNT, SYNGR1, CCDC184, CCDC80, CDH11, ZNF175, GSTO2, B3GALNT1, GJA5, BEX5, THEMIS2, TRPA1, OPHN1, ZNF221, MDK, TET3, CHPF2, DBX2, NHERF2, ST3GAL5, DNAJB9, CDR2, ZFAND2A, RNF216, NOL4, NKX1-2, DNMT3A, SLC2A10, SYT11, PCDHGB7, PAK3, BOLA1, CCND2, HIP1, ULBP1, GLIS1, HTR1D, NME3, NINL, PPFIBP2, NXT2, TRIB3, ZNF528, LPIN1, EOMES, LHX9, KDM6B, NID1, XRCC1, SLITRK6, RAB3C, C2CD4C, HOXB6, PLPPR3, GLCCI1, PCDH17, CTSZ, SCIN, NME9, PLP2, LIME1, DEDD, SOX7, CSAG2, AGAP2, ST6GAL2, KCNQ2, GRAMD1A, ZFP36, ELOVL2, NPIPB6, TIGD3, NTAN1, RWDD2B, NDFIP2, SLC27A5, LPAR6, RGS17, HSD17B6, ABHD8, KCNK2, KIF14, UBAP1L, CYB5D2, ZNF548, PLAC8, TMPRSS9, PACRGL, SCART1, NAALADL2, TOPBP1, ENOX1, CARD14, ATL2, MMP14, POLR3K, KLF8, LBHD1, ARL17B, SEMA4F, SLC35F6, SEPTIN1, GABRE, ZSCAN30, THSD1, DPF1, SSX2IP, ATP11C, SLC4A2, NPTX1, KATNAL2, SCRN1, SLCO3A1, NKX2-1, SLITRK3, ACAN, RFX6, CD101, NBPF9, PRKD3, PDZRN3, TIMP1, TAF6, CLEC20A, MLC1, PERM1, SLC37A1, ACTB, HLA-B, SPRYD4, HAGH, GPSM2, PLPPR5, ARK2C, LRFN1, CCND1, ASTN1, RIMS3, CYP2E1, KIAA0040, CEMIP2, IL13RA2, PHLPP2, PARP3, STC1, PLXDC1, H2BC5, HCN2, ST6GALNAC3, SPRY2, SSBP1, PANX2, COL4A6, PI15, RNF144B, OBSCN, DDIT4, SERPINB1, C6orf141, GSTZ1, BRSK1, HSF4, RTL8C, ZNF185, BEND4, HAGHL, BIRC6, VARS2, PROSER3, MKRN1, SLC2A3, KIRREL1, KLK8, BEX1, TCF12, SDC3, ANK3, CHD5, GPR141, SELENOI, OVGP1, OSBPL1A, CCDC144A, IL17RD, SLC16A5, PRPH, GPR37, LRRC71, COL20A1, APOBEC3D, PPP1R35, GEN1, GABRB3, CERKL, TULP2, PCDHGA11, HFE, CFAP298-TCP10L, PRSS12, YKT6, ZNF625, TRIM38, LMBR1, SHOX2, PLEKHN1, AHCY, SLC25A40, TPPP, GPR19, INPP1, OR51E2, DSP, H2BC4, MYOF, LYRM4, PAPLN, REEP3, CPM, RPP25, VSNL1, ANO4, RAB36, LOC112268317, CCDC136, NUDCD3, GABRR1, LRRIQ3, DCLK1, AGK, MEGF8, PDXK, COL6A6, C11orf96, TMEM192, APCDD1, C18orf21, CCDC107, FRK, PDCD2L, PSRC1, GARIN1A, SULT1A1, RDH10, ADGRG2, HIPK2, NPL, C1orf56, EPHB3, H2AJ, PPP1R12C, CCDC121, NLGN1, WDR25, MIB1, SLC68A1, MARK4, PKNOX1, YWHAG, DPYSL2, EXTL2, TRIM54, NFASC, INSYN1, PTCHD1, NUBP1, GNAI2, EML6, PRSS35, APH1B, OCRL, BCL11A, CNTN1, NEB, ADM, DMWD, KLF12, RAP1GAP2, ADM2, OPRD1, MAGEA2B, ZNF417, C11orf68, TCF7L1, SOCS2, PPP1CB, CADM2, MYH14, PLXND1, ALKAL1, TPPP3, NALF2, LHPP, SERPINB9, PXDC1, ADAMTSL4, FSIP2, SEPTIN5, GLI3, AP4M1, EVA1B, KCNV1, PDXDC1, KLHL14, BRI3, ICAM4, TMCC1, RALA, FIGNL1, ARPIN-AP3S2, RBM33, FPGT, MAF, DPP4, CDH26, PLAT, SUCLA2, CHRDL1, HSBP1L1, STS, SERPINI1, HES7, POU3F3, ADAMTSL3, ESX1, AGL, SAXO4, ADAMTS17, ECT2, UBE2H, H2AC11, MCCC1, VIM, AUTS2, CREB5, ILDR2, GSTM3, THNSL1, PPP1R1C, DRD2, CCDC88A, KCNC1, ZNF329, ZNF282, HLA-DRA, TNIK, GPR85, DCUN1D3, PRRX1, PCYOX1, VSTM2B, EPS8L1, TIGD1, FAM228B, CSTB, RUNDC3B, TRAP1, CDH10, ARHGAP31, NDRG4, ISM1, MCIDAS, ZNF304, UBA5, SOX2, COL26A1, FBXL3, SYT15, AKR1B1, CYP26B1, ZDHHC14, H2AZ2, ANOS1, SGK1, AXIN1, CD40, RABL3, RNF125, PTGER4, COL6A5, CRLF1, CHRNA3, FLYWCH2, EDAR, LLGL2, BMPER, HEY1, GPX4, TBC1D30, FUT4, DPY19L3, MGAT5B, FITM2, ZNF777, RSBN1L, ZNF619, CAPN5, MFAP4, HNRNPUL1, TRAPPC8, BNIP3, ZNF496, TMEM64, TOX, JUNB, ZNF396, ERAP2, TSPYL2, BDH1, GPX3, SMIM38, VSIG2, ZNF582, VAV1, KCNAB1, CUX2, RIOK3, TTYH2, TPCN1, LRATD1, CXCR4, ASL, NPIPB5, CBFA2T3, TCEAL3, STARD3NL, ERBB3, CADPS2, MAPK4, STK11, ITPR3, C2CD4A, COQ8B, RAB40C, CARD8, PDE10A, PRKCH, ZNHIT1, NKX2-2, RPS6KL1, STXBP5L, FAM161A, ADRB2, PLEKHH2, TP53I11, TRMT2B, NREP, ZNF761, SAT1, RHBDF1, GJB7, COTL1, CD74, MLLT11, ZKSCAN1, ATOH1, PDZD4, AEN, LRFN5, IFI35, PKNOX2, AMMECR1, EN2, ENTREP1, DIRAS2, LOC102724159, ZNF114, TYMP, SERPINE3, PRRG4, SH2D5, MTURN, ZBTB38, EPHA8, SCARA3, ERV3-1, BHLHA15, SMARCA1, TELO2, C3, PLTP, PIEZO1, NAGK, RELL2, GGT1, SYT14, F11R, NBPF26, ABHD13, ADGRA2, SH3GL3, SEC61G, AOC2, SDCBP, PSMG1, MZT1, GHR, FBL, TMEM178B, SLC12A8, HMGCS1, NELL2, SNCA, CACNA1B, NDUFB8, AP3B2, LPP, ZNF792, SLC27A2, TBC1D8B, SPMIP4, HIBADH, PRRX2, CHRM3, TEAD2, IRS1, CLGN, ONECUT2, BPNT2, NTRK2, MAP3K8, ACSBG2, DYNC2I2, ZNF670, PIDD1, ADAP2, FMN2, CSTF2, FXYD5, CTDSP1, SLC16A7, LMO2, SIL1, SPHK1, SETD4, THEM4, LOC112268458, FAM43A, OPTN, DNASE1, MCC, TMEM185A, TAS1R3, ZBTB8B, GVQW3, PXDN, PDE1B, RAB26, ARMCX6, PDIA4, CHAC1, MGAT3, GPCPD1, THAP8, C12orf57, HS6ST2, FLRT2, RGMA, COL14A1, NECAB1, POM121, AZIN2, DOC2A, TXNDC11, CACNA2D1, ANK1, GET3, RPL9, MEGF10, NEFL, FRMD1, COXFA4, GAREM1, ST8SIA1, FBXO11, KRT222, DNAJC22, LSAMP, PLLP, SH2D3C, SEPTIN7, MEIS1, TBC1D3L, ITGB1BP1, TGM2, FYTTD1, RMI2, BOLA3, TMSB15B, SCARA5, PCDH9, BCL9, ORAI3, STAC2, MTMR1, ZNF521, TOX3, SDHAF1, JRK, SLC43A3, RAB31, PCED1A, SOS1, KIAA1614, CR1L, GLS2, EARS2, SS18, FN1, ADPRH, SLC4A11, PRR22, FERMT1, USP13, ZNF398, BRINP2, SAMTOR, LOXL1, ZNF385B, DENND2A, AMY2B, FBXL18, MYO7A, SGSM3, ADD2, KIAA1328, CTDSPL, PDIA2, DEGS2, MYPOP, HSPB8, ALPK2, ZNF543, FAM13C, SERTAD2, POLR1F, ID4, MAPRE2, H3C10, XRCC2, SYT9, TFCP2L1, GNG4, PDE4B, CPEB1, RAG1, GABRA3, VGLL2, ALDH1A3, PDIA6, VASH2, THRB, OSBPL3, FGF10, P2RY1, UAP1L1, ZNF614, TAS2R5, CPO, KLB, CDK5, FUT9, TUBB4A, FZD7, FUBP1, PREX2, KLC3, SPMIP5, ZNF775, SMTN, ABCC9, SEPTIN4, WNT3A, KCNJ14, POU6F2, HAAO, CAV1, ADIRF, ZNF595, CEBPZOS, POLR3E, SERPING1, AK5, AGMAT, NTS, GALNT12, LUC7L2, DYNC2I1, ZNF726, MAGI2, H6PD, LIG4, PQBP1, ZNF345, ITGB8, EHD2, DDB2, F8A1, FZD8, MKX, SLC35B4, NR1H3, ZRANB3, PABIR3, FHOD3, FILIP1, SMAGP, ALOX15B, ZCCHC12, ABCF2, CCDC183, SHFL, CACNB1, GPC6, ZNF615, TLX2, BMF, AMBN, COL2A1, TNNI3, TRIM24, VCAN, ZNF701, PBX1, RBM24, ARL4C, NELL1, OAS3, RPL22L1, RNF43, LRRC4B, NMNAT1, NPAS1, NCAM1, HRH1, PFN2, HPS3, ZNF579, ZNF587B, CD1D, SPAG4, MAGEC2, NDUFAF7, IMMP2L, AGMO, BBLN, SOX11, SHISA8, PSENEN, POP4, ABLIM3, SCN8A, EFNB2, VAMP1, MTCL2, IFITM2, SIM2, ZNF862, GCNA, LSMEM1, SENP2, ING3, FOXQ1, STAT6, SGK3, CCNB3, MIIP, C5, LMOD1, CYB561D1, SEMA3A, CSF1, STEAP2, RAB41, RAB3D, MYO1D, MICAL1, PCDHGA7, ISM2, TRIM46, ACACA, ADGRB2, MACROD1, SIRT5, RASL10B, ALMS1, KIFAP3, EOLA1, DIRAS3, ANXA1, CLBA1, CKB, IGFLR1, LSR, NCAM2, BMP2, CSRNP1, DSC3, CLDN18, NEIL1, ZNF814, ZBED8, DTNA, KCNJ12, HS3ST5, EXOC6B, SMIM10L2A, NPPC, ARNT2, TP53I3, MEX3A, ZDHHC9, HOXB7, EVA1A, TENM4, GPR180, PCDHGC3, FAM227A, MMP15, DNAJB6, BRINP3, ESCO1, DBNL, TFPI2, ADCY1, ITGA8, SYT3, LMCD1, PIBF1, PAGE5, B3GNT2, ABCA9, ETS1, ENPEP, ELL3, C1S, RGS4, ARMCX3, TEC, PBX4, C1orf74, TLCD1, H2AC17, CACNA1D, RIOX1, RAB9B, ADAM22, NT5M, TMEM178A, HES4, RASA4, SPTBN1, ICOSLG, HOXA10, TACC2, DNAJC15, EHD3, SP8, LOC102723996, OSTN, CLIP4, ZNF154, ATL3, KSR2, GRIK2, ACTR2, ARRDC1, ZNF480, FRRS1L, SYNGR3, SMIM10, REPIN1, CDIP1, COLGALT2, ROCK1, POLR3GL, HDAC9, GARRE1, RPRD1A, SIPA1, FMO2, TMEM255A, ERLEC1, ERICH2, ASXL3, THOC6, CALM3, HAS2, KLHL29, STAC, RARB, ZNF75A, DZIP1L, CLSTN2, LRATD2, SH3YL1, RAET1G, KMT2C, ALPI, PAIP2B, SLC16A2, RBCK1, TAC1, CENPVL3, ZNF587, GAB3, TMEM106B, MEI4, OTULINL, SMAD6, CALU, ACBD5, PHTF2, EBF2, LRRC26, ALKBH4, SORBS2, CILP2, DNAH3, LTBR, HUS1, NAAA, RAP1GAP, NME5, ZNF433, VANGL2, PRR36, GPATCH11, DENND3, ORAI1, WDR72, CD8A, MFSD6, KCNAB3, ANGPTL2, PTN, ARHGAP35, ZBTB33, MAGI3, ZNF132, BMP6, JUND, CYS1, RCCD1, NTNG2, CLDN1, DRP2, TNFSF4, NUMBL, SLC45A4, CRACR2B, IKZF1, BHLHE22, AIFM2, CASP2, CFAP119, NAP1L3, PRR5L, RAB10, RNPC3, MPZ, CASP8, GRB10, ACHE, CA2, MNMIP1, SLIT3, NOVA1, FOLH1, H2BC17, KLF13, RAB37, TOGARAM2, ARGLU1, MORC4, SYTL4, TRPC4, MBOAT1, SLC6A11, ABCA3, KLF15, NEXN, C1orf105, A4GALT, CXCL12, NOD1, SLC25A43, SPRN, ANKRD34A, RAI2, PGBD5, KCNA4, FAM131C, SLC35G2, MBOAT7, SLC29A4, SIRT2, CCDC146, IGSF10, LNP1, PTH1R, ZNF594, CSRNP3, HSCB, SLC13A4, FABP6, CFAP418, COQ10B, RMC1, ABCD2, CCDC8, MEIOC, ZNF211, CTTNBP2, USP18, NYNRIN, CHST9, DHCR24, MVP, ASS1, MAMSTR, VEGFC, PIK3C2B, TM7SF2, RIMS4, HOXB2, SCN1B, CLCN7, VAMP7, CCDC178, MYCN, TRHDE, CHMP3, SHANK2, LRP1B, AGAP3, DRC2, SLC6A4, SYT5, CNTFR, COG7, MAPK13, PDLIM2, ASAP2, CA13, NAV2, FBXW9, PRUNE2, YWHAQ, BCHE, CCDC14, GMNC, ST6GALNAC5, PRR35, MRPL28, PCDH1, YPEL5, SPTBN4, GALNT1, ZNF449, CABLES2, CSAG1, CLN5, ZNF566, SAMD11, LAMA2, LOXL4, TMEM100, DUSP2, UBN2, UBALD1, CDK6, MORN2, MFAP2, TTN, NTHL1, RNF32, SLC24A4, TRAPPC14, PBLD, ARHGEF2, PCLO, LAMP2, KCND2, ADCYAP1R1, RAB3B, PNMA8A, LGR5, CPS1, ZNF850, JPT2, MYO5C, ENHO, TBXAS1, ZNF550, ACTL8, MAGEA3, SPATA17, MOCOS, MOK, AMOT, C1orf54, DBP, PLEKHS1, CD82, DECR1, BRSK2, PRNP, ZNF597, NLRC5, ALDH1A1, TSPAN6, DOCK3, SYT2, MLST8, SYPL1, IFT140, ZNF586, PIGU, DSG2, SORL1, CALML4, PKD1, NOTUM, OCA2, PHYHD1, MAN1C1, CALY, TMBIM1, GSTK1, SLC10A4, KCNK13, NMU, CD160, PAQR7, NXF3, RRP1, PRTFDC1, MYO5B, CREB3L2, ASPRV1, RPP40, TEX22, MEPCE, BTBD8, ZNF212, ZNF776, CRYL1, TTC14, CHRNA10, COL19A1, XCL1, AKR7A3, FZD6, PCYT1B, RASSF4, KCTD7, KIF3C, SPACA6, ZNF71, RAB6B, PPP3R1, PABIR2, SAMD4B, TRIM47, FRMPD4, TUG1, UBE2L6, OGDHL, UBE2C, SLC39A6, HS1BP3, AKNA, UVRAG, EMC10, FIGN, BCORL1, MYLK, LRRN3, XRN1, CRABP2, OLFM2, SH3RF2, MIXL1, KIAA1549L, SLC44A5, ZNF800, ST6GALNAC2, RASSF2, NCKAP5L, PDLIM3, GTF2I, STOM, ETAA1, ALPP, DTX3, MAPK8IP2, EPHA10, ZNF500, ZNF341, EFCAB10, DEPP1, COL24A1, SRGAP3, USP34, EFL1, CEBPA, FAM110A, TAF4B, CEP15, COQ7, PRPS1, PAXIP1, MEIS3, HK2, CPLX1, TRNP1, TESC, RASL10A, UBE2QL1, ZNF503, SHPK, IRF6, TMLHE, FLT1, GALC, SLITRK5, ZNF461, PLOD2, DSC2, UBE2Q2, SNTG2, ASPHD1, ROM1, HERC5, PM20D1, SLC44A3, MECOM, CSRP1, REL, WTIP, USP42, TSPAN2, LRRTM1, RTN1, KCNJ4, CDH15, TRIP6, PHEX, NFIX, APLF, HNRNPH2, CCN2, UCHL3, TUBA4A, ITPRIPL2, EIF5A2, C16orf46, GAGE2A, NEBL, SMC4, LY6K, FAM50B, BATF3, SLC35D4, LTBP1, PLCE1, BACE2, ACE2, ISG20, CABP1, FRMPD3, NAMPT, IFI30, COA1, ATP6V1B1, OSGIN2, ZNF672, SCUBE3, SH2D3A, EGLN2, BDNF, FBXO36, PLEKHA2, NME8, GSS, TNRC6A, NEFM, IDS, DPYSL5, ENO2, COL11A1, IFRD1, KCNA3, MPP2, SLC4A3, CFAP69, TRIM4, COMMD2, C4BPB, TMEM225B, HPCAL4, MSH2, RGS9BP, HES2, IGDCC3, TBC1D4, NPR2, CBLN1, CDKN1A, PTPRZ1, KCNH2, H2AX, FAM163A, QRFPR, DUSP1, IFT38, STXBP6, PLPPR2, ESPNL, S1PR1, GAP43, PURB, ANKRD7, MAGEA12, RBP7, MAP2K6, ETV1, SHB, SNCAIP, KHDRBS3, CASKIN1, MKLN1, MRAP2, B4GALT6, CPE, TRIM21, VPS37D, GSPT2, RFX7, CROT, DACT3, TPGS1, BAMBI, P2RX2, KMT5C, VAV3, ZNF285, WDR24, LAMC3, BCL6, ZNF92, ATP2B4, ANTXR1, CPNE1, ZNF749, OXCT2, EDIL3, SPTB, GPRIN1, PLPP7, DCDC2, SYTL5, CRIP2, TLR6, PPP4R3B, FAT3, HSD17B11, HHIP, MAGI1, C1GALT1C1L, GPR156, CA9, TSC22D2, BCL3, ZNHIT2, NOMO1, GPC3, RAB39B, KIAA1217, PLK2, ZNF492, PTGFR, PNPO, ITPKB, FLACC1, RADX, WDR81, FEZ1, OTUD7A, SYP, MAN1A2, VASP, MCM7, SERPINE2, PAPOLG, IGF2BP3, MFSD1, CORO2A, LRRC40, CR2, IQSEC2, SCN4B, ZFP90, MMP24OS, H1-4, SYTL1, COMMD6, JPH3, BTNL9, H1-2, COL9A3, NR4A2, PHF21B, RGS7BP, NHLH2, ZNF573, HAPLN3, GLI2, ZNF552, ZNF148, AHR, USP31, RAB39A, YDJC, SVEP1, RPRML, ACCS, NKX2-4, SEC61A1, PALS2, TIGD7, MRPS26, TPGS2, GJC2, PHLDB2, TXNIP, CLU, BCL6B, LOC114841035, ZCWPW1, ARC, ADSS2, VIPR1, CXXC4, CNPY1, EGR1, TIMM8A, TMTC4, CNRIP1, APOBEC3B, DNLZ, PLPPR4, GALNT4, ZP3, KLRG1, FLCN, DPCD, SOX9, EDNRB, PAK4, RPS15A, TRO, CAV2, SLC8A1, C1orf122, CERS1, DMTF1, ABCG4, TGDS, GPC5, HID1, INSYN2B, ZSCAN23, ACTR3B, ZNF124, MYADM, ARHGAP8, LMO3, PFKFB4, TSLIG3A, ZNF24, CITED1, ACSM3, COL1A2, CLIP2, NCR3LG1, STARD8, PDE1A, MAFA, IFI44L, COL5A2, ZNF347, GPM6A, ATAD2B, WNT7B, ZNF30, PITPNM1, STRIP2, PRRT4, NEGR1, AMIGO3, PDZD7, DPYD, CES3, GRID2, PRR16, GALNT11, CNPY4, GPR50, DLL4, CAMK1D, DKK1, PET117, CPNE7, FAM78A, ANO9, SCN2B, ISG15, OBI1, SHISA2, PPP1R9A, ZNF771, ZFPM1, RMND5A, NCKAP5, EPHB6, POT1, ABHD12B, NPTX2, PTGES, CYBRD1, RASGEF1A, FAAP24, SLC16A12, UNCX, BSN, H2BC12, C1orf162, MTCL3, PRICKLE2, POP7, PIK3R3, ZNF138, TNS3, TMPRSS2, CSAG3, SSPN, SEMA3C, CERS5, CPXM1, BRAF, PSMD5, CRAMP1, TEX261, ZNF8, CCN3, TRIM36, NKAIN1, MBNL3, PREX1, AGBL5, IL17RB, GPD1, SEMA3D, TMEM37, CNTNAP2, INO80B, NOVA2, ZNF853, PHLDA3, TRIM56, ZNF93, MSC, FAM181B, LDOC1, JUN, ZNF746, KDM7A, SHLD1, NR2E1, FNDC1, ERBB4, ZNF22, MORC3, RALYL, NPR1, TRAPPC2B, SNX4, SMYD3, TMEM229A, ZNF695, ZBTB18, DNAJB2, SLC9A2, UFSP1, COL3A1, TCEAL8, INA, UBE3C, EME2, SCCPDH, FMC1, BNC1, WWC3, ASNS, CXorf58, LHX8, GTSF1, SOWAHA, COL12A1, ZNF17, ANKS3, MAOA, ZNF669, KIDINS220, DISP2, CDKN2B, CALD1, TRIB2, H2AC6, DNASE1L2, KLHDC10, ZFPM2, ZC3HAV1L, PGBD4, NPRL3, SIKE1, SOSTDC1, SLCO5A1, NBPF8, TNFRSF12A, NUB1, FOXA3, ABCC1, TUBGCP5, IGFBP5, ALOX12, POTEF, GLA, ACE, UQCC4, KANTR, JAK3, DYRK3, SPTSSB, CROCC, DDN, ZNF419, FAM124A, SNAI2, ZNF772, MAGEH1, ECI1, IGFBP4, ATG4A, PCDH18, NPIPB3, FASTK, FBN1, RTEL1, DHRS3, FOSB, CHST7, PCCB, OPN3, PEX5L, RXRG, STUB1, KCNH3, CHN2, BSPRY, TRIM5, ADCK2, UQCC5, MTSS1, PAFAH1B3, SNRPD1, RORB, PGGHG, NCOR2, ZFP82, EPPK1, NR4A1, RNPS1, WNT9A, SH3BP5L, NOS2, TSPAN13, KCTD1, FUNDC2, LRRC38, TEKTIP1, ZNF786, NAPA, PPL, SPDYE1, ZNF429, PTCD1, PROK2, ALG1, TANGO6, COL5A1, OSBPL7, HLA-DRB5, TCF24, ITPKA, MAPRE3, SYNM, FAM216A, MT2A, SNX19, ABHD3, CPPED1, CACNG8, FBXO48, ZNF365, STAG1, CCDC89, FANCL, RPL39L, BAIAP2L1, H2BC11, TRPT1, RASSF5, CYBA, CEP20, LUM, LMO7, FGF17, RAB38, BAHCC1, STMN3, CYREN, RASA4B, USP51, THBD, MAGEA1, CCDC39, CDH7, SLC25A20, IRF7, TMEM272, MYCBP2, PPT2, SEPTIN3, ZNF526, EEF1A2, GNG2, PGP, GFER, SETBP1, SLC38A4, B3GALT1, ZNF841, ACOXL, RBBP8, CDKN1B, LGALS3, SPON1, OTX1, MAGEB2, WDR91, RAB9A, TRIM65, GNAZ, PCP2, PROCR, PRKAG2, DPYSL4, AGFG2, MATCAP2, HEATR5B, TJP1, FAM111B, FNDC4, LGALSL, CLCN4, ZNF549, BTG3, COL4A5, ARSG, COL6A2, NRG1, HMCN1, DTX4, ANKRD34B, DMRTA1, CHST8, LIN7A, NACAD, NOP56, KLF5, POM121C, SULT4A1, HILPDA, ZNF585A, GCNT7, NRG4, CNKSR2, FGF12, TFB2M, WWTR1, ANKRD63, ZNF146, ID3, SPEF2, KCTD8, GDF7, C3orf18, TMEM139, EBF3, CLVS2, AMZ1, RPS2, ZNF467, PRRT3, AMIGO2, SH2D2A, KRT17, NBPF20, IQCB1, FAM43B, TRMT61B, ZNF438, DIRAS1, GRIK4, ARTN, JAKMIP1, GNGT1, RUNX3, FREM1, KCNB2, GABRB2, ARHGDIG, ARPC1B, MECP2, KCTD12, NRK, ZNF783, GLI1, CD207, LCP1, ESYT2, REEP1, EPB41L4A, GNG7, SUMF1, SNX22, EIF2AK3, EXPH5, MAGEA10, ZNF512, ZDHHC22, TEDC2, CELF4, PTBP2, PUM2, SMPDL3A, EML4, GABBR2, NCAPG2, UTF1, VSTM4, WDR17, CALCRL, CAMKV, MBP, AGTRAP, FLRT3, GDAP1, VGF, PIEZO2, GYG2, SMIM10L2B, GSK3B, ZNF551, TCIRG1, NEK5, ZNF606, SCN3B, DLX4, ZNF682, NOTCH2NLC, CAPN15, PLAAT1, ZNF532, MAP3K10, PRKCI, HOXA5, PPARGC1A, COPB2, LRCH2, MAST1, VWDE, BAIAP3, PRKCE, ZCCHC17, CAMK2N1, ZNF804A, BORA, RHEB, BEX3, EPX, CAMKK1, AGTR1, B3GNT5, SFRP2, EMILIN2, PILRA, KIF17, BARX2, KCNN3, GPR160, ARFGEF3, IGSF1, BCAM, LMTK1, RELL1, EMID1, MIDN, TMEM145, GREM2, PGM2L1, DACH2, CASD1, NUDT16, TGS1, FZD10, OSBPL11, TXNRD3, UBXN11, GUCY1A2, GDF6, NAV3, DACH1, CASTOR1, FAM234A, RTN4RL1, TMEM132E, EEF2KMT, ZNF780B, SHANK1, ZNF544, ADAMTS5, ZNF165, SLC46A3, TLX3, PWWP3B, RAD51B, TCAF1, CLDN12, SEMA3B, SLC37A3, HSD11B1L, GSTM2, WDR90, PLSCR4, DOK6, CD44, WIF1, NKAIN3, SH2B2, PRKG2, LOC728743, RBMS3, B3GALT6, HCFC1R1, LGI2, CSMD3, TBX2, GCLM, IMPACT, CDC42BPG, RBM47, TLE4, CENPI, RGS5, EEIG2, ANKRD29, FLYWCH1, LRP1, DDR2, MMGT1, LDAH, PDCD5, ZNF76, PIGQ, NAV1, PIERCE2, HRK, SMIM22, ZKSCAN5, MRPL33, TPRA1, IRGQ, KRABD3, ZNF397, PIGP, AQP4, RIN2, TIAM1, SMO, ZNF334, SLAIN1, APRT, KCNK12, SSTR1, ACP3, AMIGO1, FLI1, CDH12, FKBPL, UBL4A, NR5A2, CARHSP1, CHTF18, BCL2L13, MRPS33, KRT19, CBR3, FAM133A, EIF2AK2, MRPS28, SERPINF1, CKMT1B, MAMLD1, ENDOU, SLC25A36, ARMCX5-GPRASP2, LSM8, MAML2, VKORC1L1, ELOB, LUC7L, FAM174B, NXPH2, KIF21B, DTNBP1, FBXL7, UNC119B, SGO2, TERT, SMARCD3, PTGER3, SOX21, MAP3K9, ZNF540, DOK1, FGF9, SPAG1, CCDC181, ADAM17, AMOTL2, PRDM8, PALB2, TMSB4X, TNFRSF10D, DRAM1, TMEM198, NMNAT3, ZNF460, DMKN, NOM1, NETO2, ZNF880, AHCTF1, SEPTIN6, NUP205, UQCC2, RAPSN, SELENBP1, KCNT2, MIER2, TMEM186, LEPR, HOXB8, RIPPLY2, SF3B6, TIA1, ARSJ, CREG2, ZNF275, SSR3, NBPF10, OSBPL10, RPP14, GGACT, SPINK8, ATG9B, GABRB1, ESRRG, DHX57, CTXN1, GALE, PRKAG1, COL21A1, TNPO3, TSR3, SLC12A4, LCN15, PRICKLE3, EDA2R, PDZD2, SMIM45, PRXL2C, PIGF, KCNA1, SP4, SRRM3, MAN2C1, PPP1R14C, LYPD1, FUT2, HLA-DQB1, CREB3L1, SCN2A, ZNF274, INAFM2, TRMT9B, MAP1A, CFAP92, ERCC1, MCUB, BTF3L4, PNMA6A, PREPL, ABCC5, PLEKHA8, ELP2, ARMCX2, N4BP3, EMD, NANOS1, PAQR9, FAAH2, TIGD4, PUS10, SLC22A1, ABI3BP, SYNDIG1, NCKAP1L, ADAMTS15, PMFBP1, CUL1, GARIN5A, CD24, U2SURP, INSIG1, EZH2, AMPH, FURIN, DMC1, HLTF, KLHL7, TDRD12, TM4SF1, PROB1, MAGEA6, IL1RAP, SHROOM1, RNF144A, TTLL11, ATL1, ALPL, NMI, PLAAT3, ZNF598, POU4F1, FAM156A, BBS10, EFHD1, COL4A4, BPGM, TNS1, MAGED4, PRR19, CEBPZ, CDH2, PTGR1, SLC5A12, FGD5, RNF138, TRERF1, PON2, PFKL, RRM2, PRKCQ, ISYNA1, PROX1, TBX6, ABCB8, TSPAN7, XK, SMAD7, PLXNA2, RAB15, BCL7B, GPR146, SPOCK3, C1GALT1, GABRD, C12orf56, BEND6, GNAO1, SEMA3E, ADAMTS8, RYR2, ACADM, ZZZ3, MMP17, ATP1A3, SNCB, APLN, GJB2, RASAL1, KLHL13, MME, AGBL3, SAPCD2, SCAMP5, MCRIP2, IFT80, MTHFS, C8orf88, KLHL41, FH, RHOT2, KIF1A, TRABD2A, FRY, NFKBIA, NPIPA2, MARVELD2, ALPK3, FBXO41, FAM131B, BARX1, INSM1, PCBP3, PKDCC, IL1R1, PSCA, FAN1, TENM1, FSD2, THAP10, SLFNL1, SLC8A3, E2F2, SDSL, RSL1D1, PUS7, FANCF, PPP1R1A, LGALS3BP, MCFD2, ACTR3C, UNC5C, CYP2J2, TTLL7, SDK1, CEP70, TRANK1, RASGRF2, CT55, SETD6, KPNA1, DCN, ZBED6
